Paper: PMC9846041
Gene lists read by software from the paper's tables and supplementary files (Rummagene). Names were converted to human gene symbols, whatever the organism studied; row order is not kept.

Column: Table4.xlsx-Sheet1-Unnamed_0
Genes (6): SLC38A1 TP53 GNAI3 VAMP3 CANX GAPDH

Column: Table1.DOCX-0-Table1_89_hub_genes
Caption: Click here for additional data file
Genes (12): UBLCP1 THBS2 NAV1 BNC2 FBXO28 TOR1AIP1 ATP6AP1 SGK1 TMEM248 PRELP NFE2L1 ZCCHC24

Column: Table1.DOCX-0-Table1_89_hub_genes_1
Caption: Click here for additional data file
Genes (11): TRIM29 TNPO2 RGS5 COL1A2 PRKAR2A PTMA VAMP3 GRB2 HLA-B CANX TMEM214

Column: Table1.DOCX-0-Table1_89_hub_genes_2
Caption: Click here for additional data file
Genes (11): SLC38A1 SET TMED2 PSMB5 HYPK GNB1 ANXA4 AMOTL2 VOPP1 SESN2 CCND2

Column: Table1.DOCX-0-Table1_89_hub_genes_3
Caption: Click here for additional data file
Genes (11): CDC42 RPL35 TP53 GPX1 TRAM1 GNAI3 CRTAP SERPING1 SULF2 RPL27A NRP2

Column: Table1.DOCX-0-Table1_89_hub_genes_4
Caption: Click here for additional data file
Genes (11): TMED10 COL1A1 FUS UGDH EIF4H MYO10 APLP2 MSN DYNLT1 CMTM6 ASPH

Column: Table1.DOCX-0-Table1_89_hub_genes_5
Caption: Click here for additional data file
Genes (11): PPIC CYP1B1 CLU SCRG1 SETD3 HMGN2 EEF1A1 ZFP36L1 TPM3 MATR3 GM2A

Column: Table1.DOCX-0-Table1_89_hub_genes_6
Caption: Click here for additional data file
Genes (11): DAZAP2 MAT2A ZC3H11A PPT1 PGAM1 IGFBP5 ITGA11 TGOLN2 FOXP1 NDUFC2 CAPZA1

Column: Table1.DOCX-0-Table1_89_hub_genes_7
Caption: Click here for additional data file
Genes (11): CELF1 HLA-A LASP1 TENT5A SUMO2 ADAR GPBP1 SSR1 PDGFRA RPL12 DHX40

Column: fgene-13-1090467.nxml--ATP6AP1
Caption: evaluate gene expression relative to GAPDH expression. Sequence fragments of RNAs are shown in **Table 3**  Primer sequencesCANXGNAI3SESN2SLC38A1TP53VAMP3GADPH
Genes (11): TOR1AIP1 THBS2 NFE2L1 PRELP FBXO28 SGK1 NAV1 BNC2 TMEM248 ZCCHC24 UBLCP1

Column: fgene-13-1090467.nxml--CANX
Caption: evaluate gene expression relative to GAPDH expression. Sequence fragments of RNAs are shown in **Table 3**  Primer sequencesCANXGNAI3SESN2SLC38A1TP53VAMP3GADPH
Genes (10): PTMA HLA-B TMEM214 TNPO2 VAMP3 TRIM29 COL1A2 PRKAR2A GRB2 RGS5

Column: fgene-13-1090467.nxml--CCND2
Caption: evaluate gene expression relative to GAPDH expression. Sequence fragments of RNAs are shown in **Table 3**  Primer sequencesCANXGNAI3SESN2SLC38A1TP53VAMP3GADPH
Genes (10): TMED2 HYPK SET SESN2 VOPP1 PSMB5 SLC38A1 GNB1 ANXA4 AMOTL2

Column: fgene-13-1090467.nxml--CDC42
Caption: evaluate gene expression relative to GAPDH expression. Sequence fragments of RNAs are shown in **Table 3**  Primer sequencesCANXGNAI3SESN2SLC38A1TP53VAMP3GADPH
Genes (10): TRAM1 CRTAP SULF2 NRP2 GPX1 RPL35 TP53 RPL27A GNAI3 SERPING1

Column: fgene-13-1090467.nxml--COL1A1
Caption: evaluate gene expression relative to GAPDH expression. Sequence fragments of RNAs are shown in **Table 3**  Primer sequencesCANXGNAI3SESN2SLC38A1TP53VAMP3GADPH
Genes (10): MYO10 UGDH DYNLT1 CMTM6 TMED10 ASPH APLP2 EIF4H FUS MSN

Column: fgene-13-1090467.nxml--EEF1A1
Caption: evaluate gene expression relative to GAPDH expression. Sequence fragments of RNAs are shown in **Table 3**  Primer sequencesCANXGNAI3SESN2SLC38A1TP53VAMP3GADPH
Genes (10): CYP1B1 PPIC ZFP36L1 HMGN2 TPM3 MATR3 CLU SCRG1 GM2A SETD3

Column: fgene-13-1090467.nxml--IGFBP5
Caption: evaluate gene expression relative to GAPDH expression. Sequence fragments of RNAs are shown in **Table 3**  Primer sequencesCANXGNAI3SESN2SLC38A1TP53VAMP3GADPH
Genes (10): DAZAP2 NDUFC2 ZC3H11A TGOLN2 CAPZA1 ITGA11 FOXP1 MAT2A PPT1 PGAM1

Column: fgene-13-1090467.nxml--LASP1
Caption: evaluate gene expression relative to GAPDH expression. Sequence fragments of RNAs are shown in **Table 3**  Primer sequencesCANXGNAI3SESN2SLC38A1TP53VAMP3GADPH
Genes (10): RPL12 SSR1 HLA-A TENT5A SUMO2 CELF1 PDGFRA GPBP1 DHX40 ADAR

Column: fgene-13-1090467.nxml--Gene; Table3.DOCX-0-Gene
Caption: evaluate gene expression relative to GAPDH expression. Sequence fragments of RNAs are shown in **Table 3**  Primer sequencesCANXGNAI3SESN2SLC38A1TP53VAMP3GADPH
Genes (6): SLC38A1 CANX GNAI3 VAMP3 TP53 SESN2
